Paper: PMC8438048
Gene lists read by software from the paper's tables and supplementary files (Rummagene). Names were converted to human gene symbols, whatever the organism studied; row order is not kept.

Column: 41398_2021_1596_MOESM2_ESM.xlsx-Sheet1-Gene
Caption: in the untargeted screening and antigens indicated by unpublished data and literature analysis (Table **S3**)  Table S3
Genes (304): PCNX3, MEX3C, HSPD1, FRMD7, ZNF280B, PRR20B, IGF2BP2, IGF1R, SYT1, NDUFS6, SLIT3, KLHL15, SP110, PLG, CFAP418, PLGLB1, CDCA5, FAXDC2, CFI, SCG2, CTR9, LOXL1, HDAC6, KNG1, PRR20C, DRD5, SLC17A6, CHRNB2, PRCD, AKT1S1, PAGE5, RRS1, CAB39L, ZFHX4, H1-4, GPR84, ADA, A1BG, ATF5, CAT, OTUD5, CYP11B1, CRTC2, YWHAZ, ANXA2, DCP2, EFL1, PYGO2, SEC63, INTS9, SLCO1B3, JMJD6, GSK3B, HYPK, MAPT, PAGE2B, CCDC85C, NRP2, NHERF2, FTH1, HORMAD1, SLC26A6, GFAP, FIGNL1, FAM184A, CFH, GGTLC3, EVA1A, ZNF583, ERMN, DNM1, MRPS26, PRRC2B, KIFC3, F13A1, PIK3IP1, HECW1, MAP2, UBQLN3, C6orf141, CRYGN, C6, RYR3, GRIN2D, C5, TSEN2, APMAP, GRIN2A, RFX4, ZNF800, GC, HDDC3, RETN, PAPOLB, POLK, PAPOLA, CHTF18, GGACT, MEPE, FOXRED1, G3BP1, CELF5, TFRC, PACSIN1, ZNF688, PTPRS, C8A, NFYC, PFKFB1, TGM7, DIP2B, CFHR1, SVIL, ROR2, FAM107A, RND2, TIMM29, WRAP73, DDN, OLFM1, HIVEP2, LGI1, CCBE1, TDO2, ADAMTS4, CACNA2D4, OLIG2, CACNA1A, SHISA7, AGFG2, C1QC, OAS3, SIAH2, POU2AF1, PRR20E, JPH1, ALDH9A1, MAP3K13, GGTLC2, GBP2, CDH3, KCNT2, GIPC3, PRR20D, DGKB, JADE2, ITPRIPL1, C1R, PAGE2, SRRM1, GABBR2, CYP11B2, RIN3, NT5C1A, ZBTB45, ZBTB21, VASH2, PRIM1, ACBD7, SLC35F1, YWHAB, BAG1, SSC5D, NLGN2, NDEL1, COPE, GARIN5A, CCDC191, MBP, RAB11FIP3, ASPRV1, HCLS1, TTC6, IMP4, CLK1, GGTLC1, EIF6, CYB5R1, C4BPB, SNAP25, ARFGAP1, RIMS1, HSPA14, CD79B, SMARCA2, SPOCK2, CGGBP1, FTSJ3, PLXNC1, PRRC1, DNMT3B, SLCO1B1, AK5, ATXN3, PTPN5, LOC102724197, ENAH, OTUD4, NR4A2, MSANTD3, TNIK, ATF3, WIZ, PRL, C8B, SCTR, ITPR2, GRIN2B, CACNA1D, SASS6, NOL4, YWHAE, MERTK, IGHMBP2, LATS1, KLHL24, RIOX2, FTMT, S100A3, CACNG3, MUC15, RCCD1, GRM5, H1-5, DAB2, PLGLB2, PIWIL1, AP3B2, F9, HERC5, CACNA1C, RAB34, VSIG1, FAM153A, CCDC78, HECTD2, SLC39A12, FAM135B, DCAF6, YWHAQ, C4BPA, TBP, CFHR5, GRIN3B, TMEM108, ITIH1, H1-2, C7, KIAA0753, MYBPH, LIMK1, COX17, CNTN2, PLXNB3, CASZ1, H1-3, KLKB1, BRINP1, MRC2, CACTIN, SFN, YWHAG, NCAPH2, ARMC6, GGT1, FXYD4, NEFH, CREB3L1, FAIM2, PRR20A, NAPG, NAV1, ALYREF, ZNF280C, IGFBP1, SLC30A5, CYYR1, RTL3, IQSEC1, CFHR3, TRIM29, NXN, YWHAH, SOAT2, C1RL, UQCRB, POC5, PAPOLG, SERPINF2, CD177, QSOX1, CNTNAP2, DNAH8, UBE3A, METTL22, NOB1, ZSCAN29, EHMT1, TAF3, FAM217A, CA6, CACNA1S, LHFPL4, GRIN3A
